Source: Rummagene, which extracts columns of genes from supplementary tables. Genes are given as human symbols even where the study used another organism, and not in the table's order.

Genes (321): ABRAXAS1, ABTB3, ACACB, ACBD5, ACVRL1, ADAMTS4, AFMID, AIRE, AKR1D1, ALPP, AMDHD1, BCAT1, BCL6, BIRC3, BLZF1, BRI3BP, C12orf43, C12orf57, C19orf12, C1orf210, C3AR1, CAMKK2, CAPS2, CATSPER2, CCBE1, CCDC125, CCDC77, CCR6, CD68, CD9, CDAN1, CELA1, CEP19, CERS5, CFAP74, CHFR, CHPT1, CHRNA5, CHST12, CLC, CLEC12A, CLEC1A, CLEC1B, CLEC2B, CLEC4C, CLEC4D, CLEC4E, CLEC7A, CMKLR1, COPZ1, COQ5, COX16, COXFA4L3, CRCP, CREB1, CXCL8, DAPP1, DDX11, DDX19A, DDX23, DDX47, DDX55, DENND4C, DIABLO, DIP2B, DNAJC28, DOP1B, DRAM1, DUSP19, DYRK4, EEF1AKMT3, EEF2KMT, EID2B, EIF2B1, ERAP2, ERP27, ETFRF1, EVI5L, EXO5, FAM177A1, FAM216A, FAM86B1, FARSB, FBXW8, FCGR3A, FDXACB1, FKBP14, FKTN, FMC1, FOXJ2, FPR3, FUT6, GABPB2, GALNT4, GAPDH, GATC, GBP1, GCLM, GCN1, GDPD1, GGA1, GJC1, GLIPR1, GNB4, GPN3, GPR162, GPR84, GSDMA, GSR, GTF2IRD2B, HAL, HEBP1, HFE, HNRNPU, HSD17B7, HYPK, ICA1, ICMT, IKBIP, IL18, INIP, IP6K2, IPO8, ITPR2, JHY, KCNH6, KCNMB4, KCTD10, KLHL28, KLHL42, KLHL8, KLLN, LAD1, LEMD3, LGMN, LIMA1, LIN52, LMOD3, LRRFIP1, LRRK2, LTA4H, LTBR, LYZ, M6PR, MAEA, MAFF, MAP3K12, MBD4, MBOAT2, MBTD1, MCF2L2, MCM8, MCM9, MCMDC2, MEFV, METTL21A, MFAP5, MFSD11, MGST1, MICOS10, MIGA1, MINDY1, MINK1, MLEC, MMP7, MRPL42, MRPL51, MRPL57, MSH3, MTMR12, MTSS1, NCAPD2, NDUFA12, NDUFAF7, NDUFC2, NDUFV3, NEDD1, NFE2, NINJ2, NOD1, NOPCHAP1, NT5DC3, NUP107, OAS1, OAS2, OAS3, OASL, OCIAD1, OLR1, ORAI1, OSBPL8, OSTC, P2RX4, PALM2AKAP2, PCBP2, PCLAF, PCYOX1, PDCD7, PDE4C, PHAX, PHC1, PHF20, PIP4K2B, PLEKHB2, PLEKHG3, PLIN5, PLXNC1, PNPT1, POFUT1, PPA2, PPFIBP1, PPHLN1, PPID, PPIL3, PPM1K, PRICKLE1, PRIM2, PRKAB1, PUS7L, PYROXD1, QRFPR, RAB21, RAB27A, RAB3IP, RASSF6, RBMS2, RDH5, RHBDL2, RHNO1, RNF10, RNF34, RPAP3, RPH3A, RPL7L1, RPS26, RSL1D1, SAXO6, SCARB1, SEMA3E, SLC15A4, SLC30A6, SLC35E3, SLC4A5, SLC50A1, SLC6A12, SLC8B1, SMAGP, SMG9, SMIM14, SNRNP35, SNRNP48, SNRPF, SNX15, SNX29, SP1, SPRYD4, SPSB2, SPTLC1, STAT6, SUOX, TAPBPL, TBC1D15, TBC1D32, TBCCD1, TCAF1, TCP11L2, TDRD1, TESC, TFCP2, TM7SF3, TMEM106A, TMEM116, TMEM128, TMEM17, TMEM267, TMTC1, TNFRSF10B, TNFSF10, TNFSF14, TNFSF15, TP53BP2, TPM3, TPM4, TRIM34, TSPAN31, TSPAN9, UBE3B, USP49, VAMP1, VHL, VPS29, VPS41, VWF, WASHC3, WDR74, WNT5A, WNT5B, WSB2, XRCC2, XTBD1, YBX3, YEATS4, YRDC, ZBTB35, ZC3HAV1L, ZKSCAN1, ZMAT3, ZNF14, ZNF266, ZNF394, ZNF430, ZNF483, ZNF557, ZNF641, ZNF652, ZNF669, ZNF682, ZNF69, ZNF738, ZNF765, ZNRD2
Column: mmc2.xlsx-QTL_associations-symbol
Caption: methods, and the eQTL associations for the prescreening and subsequent analyses are listed in **Tables S1**  Table S1. Annotated 5% FDR eQTL associations using the ATLASQTL prescreening

Genes (312): ABRAXAS1, ABTB3, ACACB, ACBD5, ACVRL1, ADAMTS4, AFMID, AIRE, AKR1D1, ALPP, AMDHD1, BCAT1, BCL6, BIRC3, BLZF1, BRI3BP, C12orf43, C12orf57, C19orf12, C1orf210, C3AR1, CAMKK2, CAPS2, CATSPER2, CCBE1, CCDC125, CCDC77, CCR6, CD68, CD9, CDAN1, CELA1, CEP19, CERS5, CFAP74, CHFR, CHPT1, CHRNA5, CHST12, CLC, CLEC12A, CLEC1A, CLEC1B, CLEC4C, CLEC4D, CLEC4E, CLEC7A, CMKLR1, COPZ1, COQ5, COX16, COXFA4L3, CRCP, CREB1, CXCL8, DAPP1, DDX11, DDX19A, DDX23, DDX47, DDX55, DENND4C, DIABLO, DIP2B, DOP1B, DRAM1, DYRK4, EEF1AKMT3, EEF2KMT, EID2B, EIF2B1, ERAP2, ERP27, ETFRF1, EVI5L, EXO5, FAM177A1, FAM216A, FAM86B1, FARSB, FBRSL1, FBXW8, FCGR3A, FDXACB1, FIGNL2, FKBP14, FKTN, FMC1, FOXJ2, FPR3, FUT6, GABPB2, GALNT4, GAPDH, GATC, GBP1, GCLM, GCN1, GDPD1, GGA1, GJC1, GLIPR1, GNB4, GPN3, GPR162, GPR84, GSDMA, GSR, GTF2IRD2B, HAL, HEBP1, HFE, HNRNPU, HSD17B7, HYKK, HYPK, ICA1, ICMT, IKBIP, IL18, INAFM1, INIP, IP6K2, IPO8, ITPR2, JHY, KCNH6, KCNMB4, KCTD10, KLHL28, KLHL42, KLHL8, KLLN, LAD1, LEMD3, LGMN, LIMA1, LIN52, LMOD3, LRRFIP1, LRRK2, LTA4H, LTBR, LYZ, M6PR, MAEA, MAFF, MAP3K12, MBD4, MBOAT2, MBTD1, MCF2L2, MCM8, MCMDC2, METTL21A, MFAP5, MGST1, MICOS10, MIGA1, MINDY1, MINK1, MLEC, MMP7, MRPL42, MRPL51, MRPL57, MSH3, MTMR12, MTSS1, NCAPD2, NDUFA12, NDUFAF7, NDUFC2, NDUFV3, NEDD1, NFE2, NINJ2, NOD1, NOPCHAP1, NT5DC3, NUP107, OAS1, OAS2, OAS3, OASL, OCIAD1, OLR1, OSBPL8, OSTC, P2RX4, PCBP2, PCLAF, PDCD7, PDE4C, PHAX, PHC1, PHF20, PIP4K2B, PLEKHB2, PLEKHG3, PLIN5, PLXNC1, PNPT1, POFUT1, PPA2, PPFIBP1, PPHLN1, PPID, PPIL3, PPM1K, PRICKLE1, PRIM2, PRKAB1, PUS7L, PYROXD1, QRFPR, RAB21, RAB27A, RAB3IP, RASSF6, RBMS2, RDH5, RHBDL2, RHNO1, RNF10, RNF34, RPAP3, RPH3A, RPS26, RSL1D1, SAXO6, SCARB1, SEMA3E, SLC15A4, SLC30A6, SLC35E3, SLC4A5, SLC50A1, SLC8B1, SMAGP, SMG9, SMIM14, SNRNP35, SNRNP48, SNRPF, SNX15, SNX29, SP1, SPRYD4, SPSB2, SPTLC1, STAT6, SUOX, TAPBPL, TBC1D15, TBC1D32, TBCCD1, TCAF1, TCP11L2, TDRD1, TESC, TFCP2, TM7SF3, TMEM116, TMEM128, TMEM17, TMEM267, TMTC1, TNFRSF10B, TNFSF10, TNFSF14, TNFSF15, TP53BP2, TRIM34, TSPAN31, TSPAN9, UBE3B, USP49, VAMP1, VHL, VPS29, VPS41, VSIG10, VWF, WASHC3, WDR74, WNT5A, WNT5B, WSB2, XRCC2, XTBD1, YBX3, YEATS4, YRDC, ZBTB35, ZC3HAV1L, ZKSCAN1, ZMAT3, ZNF14, ZNF266, ZNF394, ZNF430, ZNF483, ZNF557, ZNF641, ZNF652, ZNF669, ZNF682, ZNF69, ZNF765, ZNG1F, ZNRD2
Column: mmc2.xlsx-QTL_associations-ensembl_id
Caption: methods, and the eQTL associations for the prescreening and subsequent analyses are listed in **Tables S1**  Table S1. Annotated 5% FDR eQTL associations using the ATLASQTL prescreening

Genes (217): ABRAXAS1, ABTB3, ADAMTS4, AIRE, AKR1D1, ALPP, AMDHD1, ARL16, BCAS4, BCAT1, BIRC3, BLOC1S6, BLZF1, BRIP1, C12orf43, C12orf57, C19orf12, C1orf210, C21orf58, C2orf69, C3AR1, CAMKK2, CCBE1, CCDC125, CCDC68, CCDC77, CCR6, CD9, CDAN1, CELA1, CEP19, CERS5, CFAP418, CHFR, CHPT1, CHRNA5, CHST12, CLEC12A, CLEC2B, CLEC4D, CLEC4E, CLEC7A, CMKLR1, COQ5, CRCP, CREB1, DAPP1, DDX19A, DDX51, DENND4C, DHFR, DIABLO, DMC1, DOP1B, DRAM1, DTWD2, DYRK4, EEF1AKMT3, EEF2KMT, ERAP2, EXO5, FAM177A1, FAM216A, FDXACB1, FIGNL2, FKBP14, GCN1, GOLGA6L6, GPN3, GSDMA, GSR, H6PD, HAL, HNRNPU, HSCB, HSD17B7, IL18, ING5, IP6K2, ITPR2, JHY, KCNH6, KCNMB4, KCTD10, KLHL8, KLLN, LDAF1, LDHAL6A, LGMN, LILRB3, LRRFIP1, LRRK2, LTA4H, LTBR, LYZ, MCF2L2, MCM8, MCM9, MCMDC2, METTL21A, MIGA1, MRPL42, MRPL51, MRPL57, MTMR12, NCAPD2, NDUFA12, NDUFAF7, NDUFC2, NDUFV3, NEDD1, NFE2, NINJ2, NLRP8, NOD1, NT5DC3, OAS1, OAS2, OAS3, OCIAD1, ORC6, OSBPL8, PCBP2, PCLAF, PDCD7, PDE4C, PILRA, PLEKHB2, PLIN5, PNPT1, POFUT1, PPFIBP1, PPHLN1, PPID, PPIL3, PPM1K, PRICKLE1, PSMD12, PYROXD1, QRFPR, RAB27A, RBMS2, RHBDL2, RHNO1, RNF10, ROCK2, RPAP3, RPH3A, RPS26, SCARB1, SEMA3E, SHCBP1, SLA2, SLC15A4, SLC16A12, SLC30A6, SLC35E3, SLC44A4, SLC4A5, SLC50A1, SLC6A12, SMAGP, SMIM14, SNRNP48, SPRYD4, SPSB2, SPTLC1, SS18, STAT6, TAF8, TAPBPL, TBC1D32, TBCCD1, TCAF1, TDRD1, TFCP2, TM7SF3, TMEM106A, TMEM116, TMEM128, TMEM267, TMTC1, TNFRSF10B, TNFSF14, TP53BP2, TPM4, TRIM34, UBE3B, USP49, VHL, WASHC3, WDR74, WNT5B, WSB2, XPNPEP3, XRCC2, XTBD1, YBX3, YEATS4, YRDC, ZBTB35, ZC3HAV1L, ZMAT3, ZNF14, ZNF266, ZNF394, ZNF430, ZNF483, ZNF549, ZNF557, ZNF641, ZNF652, ZNF669, ZNF682, ZNF69, ZNF738, ZNF765
Column: mmc4.xlsx-QTL_associations-symbol
Caption: eQTL associations for the prescreening and subsequent analyses are listed in Tables S1, S2, **S3**  Table S3. Annotated 5% FDR eQTL associations using EPISPOT (CEDAR) and posterior summary for epigenetic marks

Genes (210): ABRAXAS1, ABTB3, ADAMTS4, AIRE, AKR1D1, ALPP, AMDHD1, ARL16, BCAS4, BCAT1, BIRC3, BLOC1S6, BLZF1, BRIP1, C12orf43, C12orf57, C19orf12, C1orf210, C21orf58, C2orf69, C3AR1, CAMKK2, CATSPER2, CCBE1, CCDC68, CCDC77, CCR6, CD9, CDAN1, CELA1, CEP19, CERS5, CFAP418, CHFR, CHPT1, CHRNA5, CHST12, CLEC12A, CLEC2B, CLEC4D, CLEC4E, CLEC7A, CMKLR1, COQ5, CRCP, CREB1, DAPP1, DDX19A, DDX51, DENND4C, DHFR, DMC1, DOP1B, DRAM1, DTWD2, DYRK4, EEF1AKMT3, EEF2KMT, ERAP2, EXO5, FAM177A1, FAM216A, FDXACB1, FIGNL2, FKBP14, GCN1, GOLGA6L6, GPN3, GSDMA, GSR, H6PD, HAL, HNRNPU, HSCB, HSD17B7, IL18, ING5, IP6K2, ITPR2, JHY, KCNH6, KCNMB4, KCTD10, KLHL8, LDHAL6A, LGMN, LRRFIP1, LRRK2, LTA4H, LTBR, LYZ, MCF2L2, MCM8, MCM9, MCMDC2, METTL21A, MIGA1, MRPL42, MRPL51, MRPL57, MTMR12, NCAPD2, NDUFA12, NDUFAF7, NDUFC2, NDUFV3, NEDD1, NFE2, NINJ2, NLRP8, NOD1, NT5DC3, OAS1, OAS2, OAS3, OCIAD1, ORC6, OSBPL8, PCBP2, PCLAF, PDCD7, PDE4C, PILRA, PLEKHB2, PLIN5, PNPT1, POFUT1, PPFIBP1, PPHLN1, PPID, PPIL3, PPM1K, PRICKLE1, PYROXD1, QRFPR, RAB27A, RBMS2, RHBDL2, RHNO1, RNF10, ROCK2, RPAP3, RPH3A, RPS26, SCARB1, SEMA3E, SHCBP1, SLA2, SLC15A4, SLC16A12, SLC30A6, SLC35E3, SLC4A5, SLC50A1, SLC6A12, SMAGP, SMIM14, SNRNP48, SPRYD4, SPSB2, SPTLC1, SS18, STAT6, TAF8, TAPBPL, TBC1D32, TBCCD1, TCAF1, TDRD1, TFCP2, TM7SF3, TMEM106A, TMEM116, TMEM128, TMEM267, TMTC1, TNFRSF10B, TNFSF14, TP53BP2, TPM4, TRIM34, UBE3B, USP49, VHL, WASHC3, WDR74, WNT5B, WSB2, XPNPEP3, XRCC2, XTBD1, YBX3, YEATS4, YRDC, ZBTB35, ZC3HAV1L, ZMAT3, ZNF14, ZNF266, ZNF394, ZNF483, ZNF549, ZNF557, ZNF641, ZNF652, ZNF669, ZNF682, ZNF69, ZNF738, ZNF765
Column: mmc4.xlsx-QTL_associations-ensembl_id

Genes (217): ABRAXAS1, ABTB3, ADAMTS4, AIRE, AKR1D1, ALPP, AMDHD1, ARL16, BCAS4, BCAT1, BIRC3, BLOC1S6, BLZF1, BRIP1, C12orf43, C12orf57, C19orf12, C1orf210, C21orf58, C2orf69, C3AR1, CAMKK2, CCBE1, CCDC125, CCDC68, CCDC77, CCR6, CD9, CDAN1, CELA1, CEP19, CERS5, CFAP418, CHFR, CHPT1, CHRNA5, CHST12, CLEC12A, CLEC2B, CLEC4D, CLEC4E, CLEC7A, CMKLR1, COQ5, CRCP, CREB1, DAPP1, DDX19A, DDX51, DENND4C, DHFR, DIABLO, DMC1, DOP1B, DRAM1, DTWD2, DYRK4, EEF1AKMT3, EEF2KMT, ERAP2, EXO5, FAM177A1, FAM216A, FDXACB1, FIGNL2, FKBP14, GCN1, GOLGA6L6, GPN3, GSDMA, GSR, H6PD, HAL, HNRNPU, HSCB, HSD17B7, IL18, ING5, IP6K2, ITPR2, JHY, KCNH6, KCNMB4, KCTD10, KLHL8, KLLN, LDAF1, LDHAL6A, LGMN, LILRB3, LRRFIP1, LRRK2, LTA4H, LTBR, LYZ, MCF2L2, MCM8, MCM9, MCMDC2, METTL21A, MIGA1, MRPL42, MRPL51, MRPL57, MTMR12, NDUFA12, NDUFAF7, NDUFC2, NDUFV3, NEDD1, NFE2, NINJ2, NLRP8, NOD1, NT5DC3, OAS1, OAS2, OAS3, OCIAD1, ORC6, OSBPL8, PCBP2, PCLAF, PDCD7, PDE4C, PILRA, PLEKHB2, PLIN5, PNPT1, POFUT1, PPFIBP1, PPHLN1, PPID, PPIL3, PPM1K, PRICKLE1, PSMD12, PYROXD1, QRFPR, RAB21, RAB27A, RBMS2, RHBDL2, RHNO1, RNF10, ROCK2, RPAP3, RPH3A, RPS26, SCARB1, SEMA3E, SHCBP1, SLA2, SLC15A4, SLC16A12, SLC30A6, SLC35E3, SLC44A4, SLC4A5, SLC50A1, SLC6A12, SMAGP, SMIM14, SNRNP48, SPRYD4, SPSB2, SPTLC1, SS18, STAT6, TAF8, TAPBPL, TBC1D32, TBCCD1, TCAF1, TDRD1, TFCP2, TM7SF3, TMEM106A, TMEM116, TMEM128, TMEM267, TMTC1, TNFRSF10B, TNFSF14, TP53BP2, TPM4, TRIM34, UBE3B, USP49, VHL, WASHC3, WDR74, WNT5B, WSB2, XPNPEP3, XRCC2, XTBD1, YBX3, YEATS4, YRDC, ZBTB35, ZC3HAV1L, ZMAT3, ZNF14, ZNF266, ZNF394, ZNF430, ZNF483, ZNF549, ZNF557, ZNF641, ZNF652, ZNF669, ZNF682, ZNF69, ZNF738, ZNF765
Column: mmc5.xlsx-QTL_associations-symbol
Caption: for the prescreening and subsequent analyses are listed in Tables S1, S2, S3, and **S4**  Table S4. Annotated 5% FDR eQTL associations using ATLASQTL (CEDAR)

Genes (210): ABRAXAS1, ABTB3, ADAMTS4, AIRE, AKR1D1, ALPP, AMDHD1, ARL16, BCAS4, BCAT1, BIRC3, BLOC1S6, BLZF1, BRIP1, C12orf43, C12orf57, C19orf12, C1orf210, C21orf58, C2orf69, C3AR1, CAMKK2, CATSPER2, CCBE1, CCDC68, CCDC77, CCR6, CD9, CDAN1, CELA1, CEP19, CERS5, CFAP418, CHFR, CHPT1, CHRNA5, CHST12, CLEC12A, CLEC2B, CLEC4D, CLEC4E, CLEC7A, CMKLR1, COQ5, CRCP, CREB1, DAPP1, DDX19A, DDX51, DENND4C, DHFR, DMC1, DOP1B, DRAM1, DTWD2, DYRK4, EEF1AKMT3, EEF2KMT, ERAP2, EXO5, FAM177A1, FAM216A, FDXACB1, FIGNL2, FKBP14, GCN1, GOLGA6L6, GPN3, GSDMA, GSR, H6PD, HAL, HNRNPU, HSCB, HSD17B7, IL18, ING5, IP6K2, ITPR2, JHY, KCNH6, KCNMB4, KCTD10, KLHL8, LDHAL6A, LGMN, LRRFIP1, LRRK2, LTA4H, LTBR, LYZ, MCF2L2, MCM8, MCM9, MCMDC2, METTL21A, MIGA1, MRPL42, MRPL51, MRPL57, MTMR12, NDUFA12, NDUFAF7, NDUFC2, NDUFV3, NEDD1, NFE2, NINJ2, NLRP8, NOD1, NT5DC3, OAS1, OAS2, OAS3, OCIAD1, ORC6, OSBPL8, PCBP2, PCLAF, PDCD7, PDE4C, PILRA, PLEKHB2, PLIN5, PNPT1, POFUT1, PPFIBP1, PPHLN1, PPID, PPIL3, PPM1K, PRICKLE1, PYROXD1, QRFPR, RAB21, RAB27A, RBMS2, RHBDL2, RHNO1, RNF10, ROCK2, RPAP3, RPH3A, RPS26, SCARB1, SEMA3E, SHCBP1, SLA2, SLC15A4, SLC16A12, SLC30A6, SLC35E3, SLC4A5, SLC50A1, SLC6A12, SMAGP, SMIM14, SNRNP48, SPRYD4, SPSB2, SPTLC1, SS18, STAT6, TAF8, TAPBPL, TBC1D32, TBCCD1, TCAF1, TDRD1, TFCP2, TM7SF3, TMEM106A, TMEM116, TMEM128, TMEM267, TMTC1, TNFRSF10B, TNFSF14, TP53BP2, TPM4, TRIM34, UBE3B, USP49, VHL, WASHC3, WDR74, WNT5B, WSB2, XPNPEP3, XRCC2, XTBD1, YBX3, YEATS4, YRDC, ZBTB35, ZC3HAV1L, ZMAT3, ZNF14, ZNF266, ZNF394, ZNF483, ZNF549, ZNF557, ZNF641, ZNF652, ZNF669, ZNF682, ZNF69, ZNF738, ZNF765
Column: mmc5.xlsx-QTL_associations-ensembl_id
Caption: for the prescreening and subsequent analyses are listed in Tables S1, S2, S3, and **S4**  Table S4. Annotated 5% FDR eQTL associations using ATLASQTL (CEDAR)

Genes (222): ABRAXAS1, ABTB3, ADAMTS4, AIRE, AKR1D1, ALPP, AMDHD1, ARL16, BCAS4, BCAT1, BIRC3, BLOC1S6, BLZF1, BRIP1, C12orf43, C12orf57, C19orf12, C1orf210, C21orf58, C2orf69, C3AR1, CAMKK2, CCBE1, CCDC125, CCDC68, CCDC77, CCR6, CD9, CDAN1, CELA1, CEP19, CERS5, CFAP418, CHFR, CHPT1, CHRNA5, CHST12, CLEC12A, CLEC2B, CLEC4D, CLEC4E, CLEC7A, CMKLR1, COPZ1, COQ5, CRCP, CREB1, DAPP1, DDX19A, DDX51, DENND4C, DHFR, DIABLO, DMC1, DOP1B, DPY30, DRAM1, DTWD2, DYRK4, EEF1AKMT3, EEF2KMT, ERAP2, EXO5, FAM177A1, FAM216A, FDXACB1, FIGNL2, FKBP14, GCN1, GOLGA6L6, GPN3, GSDMA, GSR, H6PD, HAL, HNRNPU, HSCB, HSD17B7, IL18, ING5, IP6K2, ITPR2, JHY, KCNH6, KCNMB4, KCTD10, KLHL28, KLHL8, KLLN, LDAF1, LDHAL6A, LGMN, LILRB3, LRRFIP1, LRRK2, LTA4H, LTBR, LYZ, MCF2L2, MCM8, MCM9, MCMDC2, METTL21A, MIGA1, MRPL42, MRPL51, MRPL57, MTMR12, NCAPD2, NDUFA12, NDUFAF7, NDUFC2, NDUFV3, NEDD1, NFE2, NINJ2, NLRP8, NOD1, NT5DC3, OAS1, OAS2, OAS3, OCIAD1, ORC6, OSBPL8, OSTC, PCBP2, PCLAF, PDCD7, PDE4C, PILRA, PLEKHB2, PLIN5, PNPT1, POFUT1, PPFIBP1, PPHLN1, PPID, PPIL3, PPM1K, PRICKLE1, PSMD12, PYROXD1, QRFPR, RAB21, RAB27A, RBMS2, RHBDL2, RHNO1, RNF10, ROCK2, RPAP3, RPH3A, RPS26, SCARB1, SEMA3E, SHCBP1, SLA2, SLC15A4, SLC16A12, SLC30A6, SLC35E3, SLC44A4, SLC4A5, SLC50A1, SLC6A12, SMAGP, SMIM14, SNRNP48, SPRYD4, SPSB2, SPTLC1, SS18, STAT6, TAF8, TAPBPL, TBC1D32, TBCCD1, TCAF1, TDRD1, TFCP2, TM7SF3, TMEM106A, TMEM116, TMEM128, TMEM267, TMTC1, TNFRSF10B, TNFSF14, TP53BP2, TPM4, TRIM34, UBE3B, USP49, VHL, WASHC3, WDR74, WNT5B, WSB2, XPNPEP3, XRCC2, XTBD1, YBX3, YEATS4, YRDC, ZBTB35, ZC3HAV1L, ZMAT3, ZNF14, ZNF266, ZNF394, ZNF430, ZNF483, ZNF549, ZNF557, ZNF641, ZNF652, ZNF669, ZNF682, ZNF69, ZNF738, ZNF765
Column: mmc3.xlsx-QTL_associations-symbol
Caption: the eQTL associations for the prescreening and subsequent analyses are listed in Tables S1, **S2**  Table S2. Annotated 5% FDR eQTL associations using M-EPISPOT (CEDAR) and posterior summary for epigenetic marks

Genes (214): ABRAXAS1, ABTB3, ADAMTS4, AIRE, AKR1D1, ALPP, AMDHD1, ARL16, BCAS4, BCAT1, BIRC3, BLOC1S6, BLZF1, BRIP1, C12orf43, C12orf57, C19orf12, C1orf210, C21orf58, C2orf69, C3AR1, CAMKK2, CATSPER2, CCBE1, CCDC68, CCDC77, CCR6, CD9, CDAN1, CELA1, CEP19, CERS5, CFAP418, CHFR, CHPT1, CHRNA5, CHST12, CLEC12A, CLEC2B, CLEC4D, CLEC4E, CLEC7A, CMKLR1, COPZ1, COQ5, CRCP, CREB1, DAPP1, DDX19A, DDX51, DENND4C, DHFR, DMC1, DOP1B, DRAM1, DTWD2, DYRK4, EEF1AKMT3, EEF2KMT, ERAP2, EXO5, FAM177A1, FAM216A, FDXACB1, FIGNL2, FKBP14, GCN1, GOLGA6L6, GPN3, GSDMA, GSR, H6PD, HAL, HNRNPU, HSCB, HSD17B7, IL18, ING5, IP6K2, ITPR2, JHY, KCNH6, KCNMB4, KCTD10, KLHL28, KLHL8, LDHAL6A, LGMN, LRRFIP1, LRRK2, LTA4H, LTBR, LYZ, MCF2L2, MCM8, MCM9, MCMDC2, METTL21A, MIGA1, MRPL42, MRPL51, MRPL57, MTMR12, NCAPD2, NDUFA12, NDUFAF7, NDUFC2, NDUFV3, NEDD1, NFE2, NINJ2, NLRP8, NOD1, NT5DC3, OAS1, OAS2, OAS3, OCIAD1, ORC6, OSBPL8, OSTC, PCBP2, PCLAF, PDCD7, PDE4C, PILRA, PLEKHB2, PLIN5, PNPT1, POFUT1, PPFIBP1, PPHLN1, PPID, PPIL3, PPM1K, PRICKLE1, PYROXD1, QRFPR, RAB21, RAB27A, RBMS2, RHBDL2, RHNO1, RNF10, ROCK2, RPAP3, RPH3A, RPS26, SCARB1, SEMA3E, SHCBP1, SLA2, SLC15A4, SLC16A12, SLC30A6, SLC35E3, SLC4A5, SLC50A1, SLC6A12, SMAGP, SMIM14, SNRNP48, SPRYD4, SPSB2, SPTLC1, SS18, STAT6, TAF8, TAPBPL, TBC1D32, TBCCD1, TCAF1, TDRD1, TFCP2, TM7SF3, TMEM106A, TMEM116, TMEM128, TMEM267, TMTC1, TNFRSF10B, TNFSF14, TP53BP2, TPM4, TRIM34, UBE3B, USP49, VHL, WASHC3, WDR74, WNT5B, WSB2, XPNPEP3, XRCC2, XTBD1, YBX3, YEATS4, YRDC, ZBTB35, ZC3HAV1L, ZMAT3, ZNF14, ZNF266, ZNF394, ZNF483, ZNF549, ZNF557, ZNF641, ZNF652, ZNF669, ZNF682, ZNF69, ZNF738, ZNF765
Column: mmc3.xlsx-QTL_associations-ensembl_id

Paper: PMC8206410
